Paper: PMC9649678 (part 1 of 3)
Source: Rummagene, which extracts columns of genes from supplementary tables. Genes are given as human symbols even where the study used another organism, and not in the table's order.

Column: 41467_2022_34581_MOESM4_ESM.csv--gene
Caption: HER2+. These tissues were separated into single cells, and we obtained a total of **1**  Supplementary Data 1
Genes (936): A2M, ABCC9, ABLIM1, ACKR1, ACKR2, ACKR4, ACP2, ACP5, ACTA2, ACTB, ACTN1, ADAM12, ADAMDEC1, ADGRF5, ADGRG1, ADGRL4, ADIRF, AEBP1, AFAP1L1, AGR2, AHNAK, AIF1, ALDH2, ALOX5AP, ANKRD10, ANKRD22, ANKRD33B, ANXA1, ANXA11, ANXA2, ANXA3, ANXA5, APOBEC3A, APOBEC3G, APOC1, APOD, APOE, APP, AQP1, AQP3, AQP9, ARF5, ARHGAP10, ARHGAP15, ARHGDIB, ARID5B, ARL15, ARL4C, ARPC1B, ARPC3, ART4, ASB2, ASS1, ATF3, ATP5PF, AURKAIP1, AZGP1, B2M, BACE2, BACH2, BANK1, BATF, BAX, BCAS2, BCL2A1, BGN, BHLHE40, BIRC3, BMX, BSG, BTG1, BTG2, BTLA, BTNL9, C11orf58, C11orf96, C12orf75, C1QA, C1QB, C1QC, C1R, C1S, C1orf162, C1orf54, C2, C3, C5AR1, CA4, CACYBP, CADM1, CALB2, CALCRL, CALD1, CALHM6, CAPG, CARD16, CASQ2, CAVIN2, CAVIN3, CCDC102B, CCDC80, CCL14, CCL19, CCL2, CCL21, CCL22, CCL3, CCL3L1, CCL4, CCL4L2, CCL5, CCN5, CCND1, CCNH, CCNL1, CCR6, CCR7, CD14, CD163, CD1C, CD1E, CD2, CD200, CD24, CD248, CD27, CD300E, CD300LG, CD320, CD34, CD36, CD37, CD38, CD3D, CD3E, CD44, CD52, CD55, CD63, CD69, CD7, CD74, CD79A, CD81, CD82, CD83, CD8A, CD8B, CD9, CD93, CD99, CDH11, CDH5, CDKN1A, CEBPB, CENPF, CFD, CFP, CHMP1B, CHN1, CHORDC1, CHRDL1, CLDN3, CLDN4, CLDN5, CLEC10A, CLEC14A, CLEC2B, CLEC3B, CLEC4C, CLEC9A, CLIC1, CLIC2, CLIC3, CLNK, CLU, CMC1, CNN1, CNN2, COL10A1, COL15A1, COL18A1, COL1A1, COL1A2, COL3A1, COL4A1, COL4A2, COL5A1, COL5A2, COL6A1, COL6A2, COL6A3, COL8A1, CORO1B, COTL1, COX4I2, COX5A, COX6C, COXFA4L2, COXFA4L3, CPA3, CPE, CPNE3, CPVL, CRABP2, CREG1, CRIP1, CRTAM, CRYAB, CSF1, CSF1R, CST3, CST6, CST7, CSTB, CTHRC1, CTLA4, CTNNB1, CTSA, CTSB, CTSC, CTSD, CTSK, CTSL, CTSW, CTSZ, CX3CR1, CXCL10, CXCL11, CXCL12, CXCL13, CXCL14, CXCL8, CXCL9, CXCR4, CXCR6, CYBA, CYP1B1, CYP27A1, CYYR1, DAB2, DAPP1, DBN1, DCN, DEDD2, DEFB1, DERL3, DGAT2, DLL4, DNAJA1, DNAJB1, DNAJC8, DNASE1L3, DOCK4, DPT, DSE, DSTN, DUSP1, DUSP2, DUSP23, DUSP4, DUT, ECSCR, EDNRA, EEF1B2, EEF1G, EFEMP1, EFHD1, EFNB2, EGFL8, EGLN3, EGR1, ELF3, EMCN, EMP3, ENG, ENPEP, ENPP2, EPHX1, EPS8, EREG, ESAM, ETS2, FABP4, FABP5, FAM162B, FAM177A1, FAP, FBLN1, FBLN5, FCER1A, FCER1G, FCGR1A, FCGR2A, FCGR3A, FCGRT, FCN1, FGFBP2, FGL2, FGR, FKBP11, FKBP1A, FKBP1B, FKBP2, FLNA, FLRT2, FLT1, FN1, FOLR2, FOS, FOSB, FOSL2, FOXP3, FPR1, FRZB, FSCN1, FSTL1, FTH1, FTL, FUCA1, FUS, FXYD5, G0S2, GADD45B, GAPDH, GATA2, GBP1, GBP4, GBP5, GCHFR, GCSAML, GEM, GJA4, GJA5, GK, GLIPR1, GLUL, GNG11, GNG5, GNLY, GPAT3, GPC3, GPNMB, GPR183, GPR34, GPR65, GPX4, GRN, GRSF1, GSN, GSTP1, GUCY1A2, GZMA, GZMB, GZMH, GZMK, GZMM, H2AZ1, H2AZ2, H3-3B, H4C3, HAPLN3, HAS1, HAVCR2, HBEGF, HCST, HDC, HECW2, HERPUD1, HEY1, HIC1, HIGD1B, HLA-A, HLA-B, HLA-C, HLA-DMA, HLA-DOB, HLA-DPA1, HLA-DPB1, HLA-DQA1, HLA-DQB1, HLA-DRA, HLA-DRB1, HLA-DRB5, HLA-E, HMGB1, HMGB2, HMGN2, HMGN3, HNRNPF, HOPX, HPGD, HPGDS, HSP90AA1, HSP90AB1, HSP90B1, HSPA1A, HSPA1B, HSPA6, HSPA8, HSPB1, HSPD1, HSPE1, HSPG2, HSPH1, HTRA1, ICAM2, ICAM3, ID2, IDO1, IDS, IER2, IER3, IFI27, IFI6, IFIT2, IFIT3, IFITM1, IFITM2, IFITM3, IFNG, IGF1, IGFBP6, IGFBP7, IGLL5, IKZF2, IL1B, IL1R2, IL2RA, IL2RB, IL32, IL33, IL33R, IL3RA, IL7R, INHBA, INSIG1, INSR, IRF1, IRF4, IRF7, ISG15, ISG20, ISYNA1, ITGAE, ITGB1, ITGB2, ITM2A, ITM2B, ITM2C, JAG2, JAML, JCHAIN, JUN, JUNB, KCNJ8, KCTD12, KDELR1, KDM2B, KDM6B, KDR, KIF2A, KIT, KLF2, KLF4, KLF6, KLHL4, KLRB1, KLRC1, KLRC3, KLRD1, KLRF1, KLRG1, KRT18, KRT19, KRT7, KRT8, KRT86, LAD1, LAG3, LAIR2, LAMP3, LAP3, LAPTM5, LAT, LAT2, LBH, LDHA, LDHB, LDLRAD4, LEPROTL1, LGALS1, LGALS2, LGALS3, LGMN, LHFPL2, LHFPL6, LIFR, LILRA4, LILRB4, LIMCH1, LIMS1, LIPA, LITAF, LMNA, LMO4, LOXL1, LRP1, LRRC26, LRRN4CL, LSP1, LST1, LTB, LTC4S, LUM, LY6E, LY75, LY9, LYZ, MAF, MAFB, MAOB, MAP1A, MAP3K7CL, MAP3K8, MARCKS, MARCKSL1, MAT2A, MATK, MBNL1, MCAM, MCEMP1, MDK, ME1, MECOM, MEF2C, MFAP2, MFAP4, MFAP5, MFGE8, MGLL, MGP, MGST1, MKI67, MMP11, MMP2, MMRN1, MPP7, MRC1, MRPL18, MS4A1, MS4A2, MS4A4A, MS4A6A, MS4A7, MSR1, MT-ATP8, MT-CO1, MT-CO2, MT-CO3, MT-CYB, MT-ND1, MT-ND2, MT-ND3, MT-ND4, MT-ND4L, MT-ND5, MT1E, MT1F, MT1G, MT1X, MT2A, MXRA5, MXRA8, MYADM, MYBL2, MYH11, MYL12A, MYL12B, MYL9, MZB1, NAMPT, NBL1, NCCRP1, NCF1, NCOA7, NDFIP1, NDRG2, NDUFS7, NEBL, NET1, NEU1, NFKBIA, NFKBIZ, NHERF2, NIBAN3, NKG7, NLRP3, NMB, NMI, NNMT, NOTCH3, NOTCH4, NPC2, NPDC1, NR3C1, NR4A1, NR4A2, NR4A3, NTRK1, NTRK2, NTS, NUB1, NUPR1, NUSAP1, OASL, OAZ1, OGN, OLFML3, OLR1, PABPC1, PALLD, PARD6G, PBX4, PCDH12, PCDH17, PCLAF, PCOLCE2, PCSK5, PDCD1, PDE3B, PDGFRA, PDGFRB, PDGFRL, PECAM1, PFN1, PHLDA2, PI16, PID1, PKHD1L1, PKM, PLA2G2A, PLA2G2D, PLAC8, PLAC9, PLAU, PLAUR, PLCD1, PLD3, PLD4, PLEK, PLIN2, PLLP, PLN, PLPP1, PLPP3, PLTP, PLVAP, PLXDC2, PLXND1, PMAIP1, PNRC1, PODN, PODXL, POGLUT1, POSTN, PPFIBP1, PPIF, PPM1J, PPP1R14A, PPP1R14B, PPP1R15A, PPP1R18, PPT1, PRCP, PRDM1, PRDX1, PRDX4, PRELP, PRF1, PRG4, PROX1, PRSS23, PSAP, PSD3, PSMB9, PTCRA, PTGDS, PTGER4, PTGIS, PTMS, PTPRCAP, PTPRE, PTPRS, PTTG1, RAB1A, RAB27B, RAB7B, RAC1, RALGAPA1, RAMP2, RAMP3, RANBP2, RARRES2, RASA4, RASGRP3, RBP7, RBPJ, RDX, REL, RER1, RERGL, RGCC, RGS1, RGS10, RGS13, RGS2, RGS5, RHEX, RHOB, RMDN3, RNASE1, RNF114, RNF19A, RPL10, RPL11, RPL13, RPL14, RPL18, RPL19, RPL22, RPL29, RPL3, RPL30, RPL32, RPL34, RPL35A, RPL4, RPL5, RPS12, RPS13, RPS14, RPS16, RPS18, RPS23, RPS27A, RPS29, RPS3A, RPS4X, RPS5, RPS6, RPS8, RSAD2, RTKN2, RUBCNL, S100A10, S100A11, S100A12, S100A4, S100A6, S100A8, S100A9, S1PR1, S1PR5, SAMSN1, SARAF, SAT1, SATB1, SCARA5, SCARB1, SCD, SCT, SDC3, SDF2L1, SEC11C, SEC61B, SECTM1, SELE, SELENOP, SELL, SELP, SEMA3A, SEMA3C, SEMA3D, SEMA3G, SEPTIN4, SEPTIN7, SERPINA1, SERPINF1, SERPING1, SERTAD1, SF1, SFRP2, SFRP4, SGCA, SGK1, SH2D1A, SH3BGRL3, SIGLEC6, SLC11A1, SLC18A2, SLC24A4, SLC2A3, SLC39A6, SLC40A1, SLC45A3, SLC7A5, SLCO2B1, SLCO5A1, SMPD3, SNCG, SNRPD3, SNX2, SNX3, SOD2, SOD3, SOX4, SPARC, SPCS3, SPI1, SPINT2, SPON2, SPP1, SRGN, SRP14, SRSF7, SSR3, SSR4, STAB1, STAM, STAT3, STEAP4, STMN1, STOM, STON2, STXBP6, SVEP1, SVOPL, SYNGR2, SYNPO2, TACSTD2, TAGLN, TAGLN2, TBC1D4, TBX1, TCF4, TFF3, TFPI, TFPI2, TGFA, TGFBR2, THBD, THBS1, THBS2, THY1, TIE1, TIGIT, TIMP1, TIMP3, TLR10, TM4SF1, TM4SF18, TMEM14A, TMEM150C, TMEM176B, TMEM258, TMEM88, TMOD1, TMSB10, TMSB4X, TNFAIP3, TNFRSF11A, TNFRSF18, TNFRSF1B, TNFRSF4, TNFRSF9, TNFSF10, TNXB, TOP2A, TOX, TOX2, TPM1, TPM2, TPSAB1, TPSB2, TPSD1, TPT1, TRAF4, TREM2, TRMT112, TSPAN13, TSPAN2, TSPAN5, TSPAN7, TSPYL2, TUBA1A, TUBA1B, TUBA4A, TUBB, TXN, TXNIP, TYMS, TYROBP, UBB, UBC, UBE2C, UFM1, UGCG, UQCR10, VAMP5, VCAN, VDAC2, VIM, VWA1, VWA5A, VWF, WARS1, WDFY4, WDR83OS, WFDC1, XBP1, XCL1, XCL2, XCR1, YBX3, YPEL5, ZC3H12A, ZEB2, ZFAND2A, ZFP36, ZFP36L1, ZFP36L2, ZNF10, ZNF331, ZNF385D, ZNF683

Column: 41467_2022_34581_MOESM11_ESM.xlsx-Supplementary_Fig_1f-orig_ident; 41467_2022_34581_MOESM11_ESM.xlsx-Supplementary_Fig_2d_e-orig_ident; 41467_2022_34581_MOESM11_ESM.xlsx-Figure_5c-orig_ident
Genes (9): CA1, CA2, CA3, CA4, CA5A, CA6, CA7, CA8, PHYH

Column: 41467_2022_34581_MOESM11_ESM.xlsx-Supplementary_Fig_2g-gene_name
Genes (2176): A2M, A2ML1, A4GALT, AARD, ABCA1, ABCA12, ABCA3, ABCA8, ABCB4, ABCC11, ABCC12, ABCF2, ABLIM1, ABLIM3, ACADL, ACKR1, ACKR4, ACSM1, ACSS3, ACTA2, ACY3, ADAM28, ADAM29, ADAMTS1, ADAMTS12, ADAMTS15, ADAMTS6, ADAMTS9, ADAMTSL1, ADCY1, ADCY6, ADGRB2, ADGRE5, ADGRF1, ADGRG1, ADGRG3, ADGRL2, ADGRL3, ADGRL4, ADIRF, ADM, ADM2, ADORA3, ADPRHL1, AFDN, AGAP1, AGPAT5, AGR2, AGR3, AGTR1, AHNAK, AHNAK2, AIF1L, AK4, AK8, AKAP12, AKAP3, AKAP5, AKR1B10, AKR1B15, AKR1C1, AKR1C2, AKR1D1, ALB, ALCAM, ALDH1A2, ALDH1L2, ALDH2, ALDH3A1, ALDH3B2, ALDH4A1, ALDH7A1, ALG13, ALK, ALKAL2, ALOX12B, ALOX15B, ALOX5AP, ALPK3, ALPL, AMOT, AMPH, ANG, ANGPTL2, ANGPTL4, ANKK1, ANKRD28, ANKRD30A, ANKRD37, ANKRD65, ANKRD7, ANO1, ANO5, ANOS1, ANPEP, ANTXR1, ANXA1, ANXA13, ANXA3, ANXA8, ANXA8L1, AOC2, AP1M2, APBB2, APLNR, APLP1, APOC1, APOC2, APOD, APOE, AQP1, AQP5, AQP8, AR, AREG, ARFGEF3, ARHGAP23, ARHGAP28, ARHGAP29, ARHGAP32, ARHGAP42, ARHGAP44, ARHGEF15, ARHGEF17, ARHGEF19, ARHGEF25, ARHGEF38, ARHGEF40, ARHGEF9, ARID5B, ARL11, ARL4D, ARL9, ARMCX1, ARMCX4, ARPIN, ARPP21, ARSH, ASAP2, ASAP3, ASGR2, ASPG, ASPN, ASPNAT, ASS1, ATF3, ATP13A5, ATP1B1, ATP1B3, ATP2C2, ATP8B1, ATP8B4, AURKB, AUTS2, AVPR1A, AWAT2, AZGP1, B2M, B3GNT5, B4GALNT1, B4GALNT4, B9D1, BAALC, BACE2, BAG3, BAHCC1, BAIAP2, BAIAP2L1, BAMBI, BARX2, BASP1, BATF, BBOX1, BBS10, BCAM, BCAR1, BCL2A1, BCO2, BEAN1, BEGAIN, BEND6, BEND7, BEST4, BEX1, BGN, BHLHE40, BHMT2, BICDL2, BIK, BIRC3, BLVRB, BMAL2, BOLA2, BRD2, BRD8, BRME1, BRSK1, BTBD3, BTG2, BTK, C10orf105, C10orf90, C10orf95, C11orf52, C11orf96, C18orf54, C19orf81, C1QA, C1QB, C1QC, C1QTNF2, C1QTNF4, C1orf210, C1orf54, C2, C2CD2, C2CD4B, C3, C4B, C4BPA, C4BPB, C4orf36, C5AR1, C5orf46, C6, C6orf132, C6orf141, C9orf152, CA12, CA2, CA3, CA8, CABP4, CACNA1C, CACNA2D1, CACYBP, CADM2, CADPS2, CALCA, CALCR, CALD1, CALML5, CALML6, CAMK1, CAMK2N1, CAPG, CAPN13, CASKIN1, CASP14, CAV1, CAV2, CAVIN1, CAVIN2, CAVIN3, CBLB, CBLC, CCDC149, CCDC150, CCDC170, CCDC178, CCDC191, CCDC192, CCDC74B, CCDC80, CCDC85A, CCDC9B, CCER2, CCL14, CCL18, CCL19, CCL2, CCL20, CCL21, CCL23, CCL25, CCL28, CCL3, CCL3L1, CCL4, CCL4L2, CCL5, CCN1, CCN2, CCN4, CCN6, CCNA2, CCND1, CCR5, CCR6, CCR7, CCR9, CD14, CD160, CD164L2, CD1A, CD1B, CD1C, CD1E, CD200, CD24, CD248, CD300LG, CD302, CD34, CD36, CD38, CD40LG, CD55, CD63, CD69, CD7, CD70, CD74, CD79A, CD83, CD9, CDC42BPA, CDC42BPB, CDC42EP5, CDCA3, CDCA5, CDH1, CDH19, CDH5, CDH6, CDK14, CDKN1A, CDSN, CEACAM5, CEACAM6, CEBPD, CEMIP2, CENPE, CENPF, CENPO, CENPU, CEP15, CES1, CES3, CETP, CFAP20DC, CFAP221, CFAP53, CFAP65, CFD, CFI, CGA, CGNL1, CH25H, CHDH, CHI3L1, CHIT1, CHL1, CHMP1B, CHMP4C, CHN1, CHORDC1, CHST13, CHST15, CHST3, CHST9, CIMAP1C, CIMIP2B, CIMIP5, CIMIP6, CITED2, CKLF-CMTM1, CKMT2, CKS2, CLCA4, CLDN1, CLDN14, CLDN23, CLDN3, CLDN4, CLDN5, CLDN7, CLDND1, CLEC14A, CLEC2B, CLEC2L, CLEC3A, CLEC3B, CLIC2, CLIC3, CLIC4, CLMN, CLU, CMC1, CMSS1, CMTM4, CMYA5, CNFN, CNGB1, CNOT12, CNR1, CNTFR, COBL, COL12A1, COL15A1, COL17A1, COL1A1, COL1A2, COL21A1, COL26A1, COL28A1, COL3A1, COL4A1, COL4A2, COL4A4, COL4A5, COL5A1, COL5A2, COL6A1, COL7A1, COLQ, COX7A1, COXFA4L2, COXFA4L3, CP, CPA4, CPE, CPLX1, CPVL, CRABP1, CRABP2, CREB3L1, CREB3L4, CREB5, CRIP1, CRISP3, CRISPLD2, CRTAM, CRYAB, CRYBB3, CRYBG2, CRYM, CSF1, CSF2, CSF2RA, CSF2RB, CSF3, CSN1S1, CST1, CST3, CST7, CSTA, CTAG2, CTBP2, CTF1, CTHRC1, CTIF, CTLA4, CTNNA2, CTNND1, CTSH, CTSV, CTTN, CTTNBP2NL, CX3CL1, CXCL1, CXCL10, CXCL11, CXCL12, CXCL13, CXCL14, CXCL16, CXCL17, CXCL2, CXCL3, CXCL5, CXCL8, CXCL9, CXCR2, CXCR3, CXCR5, CXCR6, CYB5D1, CYB5D2, CYB5R2, CYB5R5, CYBB, CYBRD1, CYP1B1, CYP24A1, CYP27A1, CYP2U1, CYP39A1, CYP46A1, CYP4F8, CYP4X1, CYP7B1, CYYR1, DAB2, DAB2IP, DACH1, DAG1, DAPK1, DCAF4L1, DCBLD2, DCDC2, DCN, DCUN1D2, DCX, DDAH1, DDIT4, DDIT4L, DDN, DDR1, DDX3X, DDX43, DEFA3, DEFB1, DEPDC1, DEPP1, DERL3, DEUP1, DGKG, DHCR24, DHRS2, DIPK2B, DIRAS1, DIRAS3, DISP1, DKK1, DKK2, DKK3, DLC1, DLK1, DMD, DMRT2, DMRTC2, DNAAF1, DNAAF8, DNAH10, DNAH11, DNAH2, DNAH5, DNAH7, DNAH8, DNAI7, DNAJA1, DNAJA4, DNAJB1, DNAJB4, DNAL1, DNASE1L3, DNER, DNMT3B, DNTT, DOCK1, DOCK4, DOK3, DOK7, DPCD, DPT, DRC10, DRC12, DRC3, DRC9, DSC2, DSC3, DSG1, DSG2, DSG3, DSP, DST, DTHD1, DTNA, DUOX1, DUSP1, DUSP10, DUSP4, DUSP5, DUSP6, DYNLRB2, DYNLT5, EDA2R, EDARADD, EDDM3A, EDN1, EDNRA, EEF1A1, EEF1A2, EFCAB6, EFEMP1, EFHC2, EFHD1, EFNA1, EFNA3, EFNA5, EFS, EGF, EGFR, EGLN3, EGR1, EGR2, EGR3, EGR4, EHD2, EHF, ELF3, ELOVL2, ELOVL4, ELOVL7, EMCN, EMP1, EMP2, ENAH, ENC1, ENPP1, ENPP7, ENTPD1, ENTPD2, ENTPD3, ENTPD8, ENTREP1, EOMES, EPB41L1, EPB41L4B, EPCAM, EPHA2, EPHA3, EPHB1, EPOP, EPYC, ERBB2, ERBB3, ERBB4, EREG, ERICH3, ERO1B, ESCO2, ESPL1, ESR1, ESRP1, ESRRG, ESYT3, ETV3, ETV4, EVI5, EXOC3L1, EXOC3L4, EXPH5, EYA2, EYS, F13A1, F3, FAAH, FAAH2, FABP4, FABP5, FABP7, FADS2, FAM124A, FAM131C, FAM13C, FAM151B, FAM167A, FAM209A, FAM20C, FAM25A, FAM3B, FAM3D, FAM47E, FAM47E-STBD1, FAM86B2, FAM9C, FANK1, FAP, FARP1, FASLG, FAT1, FAT4, FAXDC2, FBLIM1, FBN1, FBN2, FBXL7, FBXO16, FBXO32, FBXO47, FCGR1A, FCGR2B, FCN2, FCRLA, FDCSP, FER1L5, FGB, FGD4, FGD6, FGF1, FGF12, FGF13, FGF18, FGF2, FGF7, FGFBP1, FGFBP2, FGFR3, FGG, FHIP1A, FHL2, FHOD3, FIBIN, FILIP1L, FKBP10, FKBP14, FKBP1C, FKBP4, FKBP6, FKBP9, FLRT3, FMNL2, FMO1, FMO2, FN1, FNDC3B, FNDC9, FOS, FOSB, FOXA1, FOXC1, FOXJ1, FOXO6, FOXP2, FOXRED2, FOXS1, FPR1, FRK, FRMD4B, FRMD6, FRRS1, FRZB, FSCN1, FSTL1, FTH1, FTL, FUT7, FXYD2, FXYD3, FYB2, FZD4, FZD8, G0S2, GABRA2, GABRP, GADD45B, GADD45G, GAL, GAL3ST1, GALNT18, GALNT2, GAPT, GATA3, GATA6, GATM, GBE1, GBP5, GCNA, GCNT1, GCNT3, GDF15, GEM, GFOD1, GFPT2, GHR, GIMAP4, GIMAP7, GIPR, GJA1, GJA4, GJB3, GK, GLA, GLI3, GLRA3, GLUD1, GLUL, GLYATL2, GMPR, GNAI1, GNB4, GNG11, GNG12, GNG4, GNLY, GOLGA6L10, GOLGA8O, GOLIM4, GPC3, GPC4, GPIHBP1, GPNMB, GPR12, GPR137C, GPR141, GPR143, GPR162, GPR183, GPR25, GPR27, GPR4, GPR65, GPR75, GPRC5A, GPRC5B, GPRC5C, GPSM2, GPX3, GPX8, GRB7, GREB1, GRHL2, GRID1, GRID2, GRID2IP, GRIN1, GRIP2, GRM2, GRP, GRPR, GSDME, GSN, GSTA1, GSTA4, GSTT2B, GUCY1A1, GUCY1B1, GULP1, GXYLT2, GZMA, GZMB, GZMH, GZMK, H1-0, H1-4, H2AC14, H2AC16, H2AC6, H2AX, H2AZ1, H2BC11, H2BC13, H2BC14, H2BC9, H3-3B, H3C10, H3C12, H4C2, H4C9, HAAO, HAS2, HAVCR2, HBA2, HBB, HCN3, HDGFL3, HDX, HEPACAM2, HES4, HEYL, HGF, HGFAC, HIC1, HLA-B, HLA-DPA1, HLA-DPB1, HLA-DQA1, HLA-DQB1, HLA-DRA, HLA-DRB1, HLA-DRB5, HMCN2, HMGCS2, HMOX1, HNF4G, HNMT, HNRNPLL, HOMER1, HOPX, HOXA10, HOXA3, HOXA5, HOXA7, HOXA9, HOXB13, HOXB5, HOXB7, HOXC10, HOXC8, HOXC9, HOXD1, HOXD3, HPD, HPDL, HPGD, HPGDS, HPSE, HRK, HS3ST1, HS3ST3A1, HSD17B6, HSF2BP, HSF4, HSFX3, HSP90AA1, HSP90AB1, HSPA1A, HSPA1B, HSPA2, HSPA6, HSPA8, HSPB1, HSPD1, HSPE1, HSPG2, HSPH1, HTRA1, HTRA4, HUNK, HYAL1, HYDIN, ICA1, ICAM1, ICAM4, ICOS, ID1, ID2, ID3, ID4, IDO2, IER2, IER3, IER5L, IFI27, IFI30, IFI44L, IFI6, IFIT1, IFIT2, IFIT3, IFITM3, IFNG, IFRD1, IGFBP2, IGFBP3, IGFBP4, IGFBP5, IGFBP6, IGFBP7, IGLL5, IGLON5, IGSF3, IKZF2, IL10, IL13, IL13RA1, IL17A, IL17C, IL17D, IL17RB, IL17RE, IL1B, IL2, IL20RA, IL21, IL22RA2, IL23A, IL3, IL31RA, IL33, IL33R, IL34, IL4, IL5RA, IL6, IL7R, INA, INCA1, INHBA, INHBB, INKA2, INMT, INPP5A, INPP5J, INSIG1, INSR, INTU, IRAK3, IRF4, IRF6, IRF8, IRS1, IRX2, IRX3, IRX5, ISG15, ISL2, ISLR, ITGA1, ITGAD, ITGAE, ITGB1, ITGB4, ITGB5, ITGB6, ITGB8, ITGBL1, ITM2A, ITM2C, ITPKC, ITSN1, IVNS1ABP, JADE3, JAG1, JAM2, JCHAIN, JDP2, JPH1, JUN, JUNB, JUND, JUP, KANK2, KAZN, KCND3, KCNE3, KCNE4, KCNH1, KCNH2, KCNIP2, KCNJ3, KCNK1, KCNK15, KCNK3, KCNMA1, KCNMB1, KCNS3, KCTD3, KDR, KEL, KIAA0319, KIAA1217, KIAA1755, KIF12, KIF13A, KIF17, KIF23, KIF24, KIF26A, KIF4A, KIR2DL1, KIR2DL3, KIR2DL4, KIR3DL1, KIR3DL2, KISS1R, KIT, KITLG, KLF2, KLF4, KLF6, KLF8, KLHL13, KLHL29, KLHL4, KLK1, KLK5, KLK7, KLK8, KLRB1, KLRC1, KLRC2, KLRC3, KLRD1, KLRF1, KLRG1, KLRG2, KRT1, KRT14, KRT15, KRT16, KRT17, KRT18, KRT19, KRT23, KRT5, KRT6B, KRT6C, KRT7, KRT78, KRT8, KRT81, KRT86, KRTAP2-3, KRTAP4-11, KRTAP4-12, KRTCAP3, KYNU, L1CAM, L1TD1, L2HGDH, L3MBTL4, LAG3, LAMA2, LAMA4, LAMC1, LAMC2, LAMC3, LAMP5, LANCL3, LAYN, LBP, LCA5, LCN2, LDHC, LDHD, LDLRAD2, LDLRAD3, LDLRAD4, LGALS1, LGALS2, LGALS3, LGALS7B, LGR4, LHB, LHFPL2, LHFPL6, LIF, LILRA4, LILRB4, LIMCH1, LIMS1, LINGO3, LIPG, LIPH, LMAN2L, LMCD1, LMNA, LMOD1, LNP1, LOC102724971, LOX, LRATD2, LRIG3, LRP1, LRP12, LRP2, LRP2BP, LRP3, LRRC1, LRRC15, LRRC26, LRRC32, LRRC34, LRRC39, LRRC3C, LRRC49, LRRC4B, LRRC4C, LRRC70, LRRK1, LRRN2, LRRN3, LRTM3, LSMEM1, LTA, LTB, LTBP2, LTBR, LTF, LUM, LURAP1L, LYNX1-SLURP2, LYPD6, LYST, LYVE1, LYZ, LZTS3, MAB21L1, MACC1, MAF, MAFB, MAG, MAGEA4, MAGI1, MAGI3, MAL2, MALL, MAMDC2, MAMLD1, MANEA, MAOA, MAOB, MAP1A, MAP1B, MAP1LC3C, MAP3K8, MAP6, MAP7, MAPK10, MAPK12, MAPRE2, MARCKS, MARCKSL1, MARCO, MARVELD1, MASP2, MAT2A, MATN3, MATN4, MB, MBOAT2, MC1R, MCAM, MCC, MCHR1, MCOLN2, MCTP1, MDK, MDM2, MECOM, MED12L, MEDAG, MEF2C, MEIS1, MELTF, METTL27, MFAP2, MFAP4, MFSD6L, MGLL, MGP, MGST1, MGST2, MIA, MID1, MID1IP1, MIEN1, MKI67, MKX, MLANA, MLF1, MLPH, MME, MMP10, MMP11, MMP12, MMP17, MMP3, MMP7, MMP9, MND1, MNDA, MNS1, MOGAT2, MOK, MORN4, MORN5, MPDZ, MPND, MPZ, MPZL2, MRAS, MRC1, MROH2A, MRPL18, MS4A1, MS4A7, MSMB, MSR1, MSRB3, MSX2, MT-ATP6, MT-CO2, MT-ND6, MT1A, MT1E, MT1F, MT1G, MT1H, MT1M, MT1X, MT2A, MTMR11, MTUS1, MUC1, MUC15, MUC16, MUC19, MUC20, MUC5B, MUCL1, MXD1, MYADM, MYB, MYBPC1, MYBPC2, MYC, MYCT1, MYH10, MYH3, MYL4, MYL9, MYO10, MYO1A, MYO1B, MYO1E, MYO5B, MYOF, MYPN, MYRFL, MYRIP, MYT1, MZB1, NAALADL2, NAF1, NALCN, NANOS1, NAV1, NAV3, NCF2, NCKAP1, NCKAP5, NCR1, NCS1, NDN, NDNF, NDST4, NEBL, NECTIN2, NECTIN4, NEFH, NEGR1, NEK10, NEK3, NES, NEU1, NFATC4, NFIB, NFIX, NFKBIA, NFKBID, NFKBIZ, NHERF2, NHSL1, NHSL3, NINL, NIPAL1, NKG7, NKX2-5, NLGN2, NLN, NLRP3, NMB, NME5, NMU, NNAT, NNMT, NOS1, NOSTRIN, NOTCH3, NPB, NPFFR1, NPFFR2, NPHP1, NPIPB15, NPNT, NPR3, NPW, NR2F1, NR2F2, NR3C1, NR4A1, NR4A2, NR4A3, NRARP, NRG1, NRG2, NRIP2, NRP1, NRP2, NT5DC3, NTRK2, NTRK3, NUDT12, NUDT8, NUF2, NUP210L, NUPR1, NXN, NXNL2, NXPH4, OASL, OAZ3, OBP2B, OBSL1, ODAD3, ODC1, OLFM4, OLFML2A, OLFML2B, OLFML3, OLR1, ONECUT2, OPHN1, OPLAH, OPRPN, OR13A1, OR2A7, OR7C1, OSBPL5, OSCP1, OSGIN1, OSM, OSMR, OSR2, OVOL1, OVOL2, OXTR, P2RX6, P2RY1, P2RY2, P3H2, P4HA2, PABPC4L, PACSIN3, PADI2, PAGE5, PALLD, PALM, PALMD, PAPLN, PAPSS2, PARD3B, PARM1, PARVA, PASK, PAWR, PAX8, PBK, PBX1, PCDH1, PCDH10, PCDH11X, PCDH18, PCDH7, PCDHA3, PCDHB13, PCDHB14, PCDHGA12, PCDHGB3, PCLO, PDC, PDCD1, PDE10A, PDE1A, PDE1B, PDE1C, PDE7B, PDGFC, PDGFRB, PDIA5, PDK4, PDLIM1, PDLIM3, PDLIM4, PDZK1IP1, PDZRN3, PDZRN4, PEG10, PENK, PERP, PEX5L, PFKFB1, PFN2, PGBD5, PGC, PGR, PHKA1, PHLDA1, PHLDA2, PHLDA3, PHYHD1, PI15, PI3, PIERCE2, PIGR, PIK3C2G, PILRA, PIP, PIP5K1B, PIR, PJVK, PKIB, PKMYT1, PKNOX2, PKP2, PKP3, PLA2G10, PLA2G2A, PLA2G2D, PLA2G7, PLA2R1, PLAAT1, PLAC9, PLAT, PLAU, PLCB4, PLEK2, PLEKHA5, PLEKHA7, PLIN2, PLN, PLPP2, PLPP3, PLPPR2, PLVAP, PLXDC2, PLXNB2, PMAIP1, PMCH, PMP22, PNLIPRP3, PNMA6A, PNMA8A, PNMA8B, PNMT, PNP, POC1A, PODXL, POLN, POLR1F, POLR2A, POSTN, POU2AF1, PPFIBP1, PPL, PPM1L, PPP1R10, PPP1R13L, PPP1R14A, PPP1R14B, PPP1R15A, PPP1R1B, PPP1R2C, PPP1R9A, PPP2R3A, PRDM1, PRDM12, PRDM16, PREX2, PRF1, PRG4, PRKAA2, PRLR, PRNP, PROK2, PROM1, PROM2, PROX1, PRR15, PRR15L, PRR36, PRR4, PRRG1, PRRG2, PRRG4, PRRT3, PRSS22, PRSS23, PRTG, PSORS1C1, PSPN, PTCH2, PTCRA, PTGER4, PTGES, PTGR1, PTH1R, PTMS, PTN, PTPN14, PTPN22, PTPRD, PTPRF, PTPRU, PTPRZ1, PXDC1, PXDN, PYDC1, PYGO1, PZP, QRFPR, RAB13, RAB25, RAB26, RAB31, RAB32, RAB3B, RAB3C, RAB6C, RAD51, RAET1E, RAET1G, RAG1, RAG2, RAI14, RAMP1, RAMP2, RAMP3, RANBP2, RAPGEF5, RARRES1, RARRES2, RASA1, RASD1, RASGEF1B, RASIP1, RASL11A, RASSF6, RBBP8NL, RBFOX3, RBKS, RBM47, RBP1, RBP5, RBP7, RBPJ, RBPMS, RCAN1, RCVRN, RDH5, RDM1, REEP1, RERG, RFPL1, RFPL4A, RFX6, RGCC, RGPD2, RGPD5, RGS1, RGS16, RGS17, RGS18, RGS2, RGS5, RHBDF1, RHBDL1, RHBDL2, RHOB, RHOBTB3, RHOV, RHPN2, RIGI, RIIAD1, RILPL2, RIMKLA, RIPK4, RNASE1, RNASE4, RND3, RNF103-CHMP3, RNF112, RNF150, RNF152, RNF17, RNF180, RNF183, RNF19A, RNF217, RNF222, RNF223, RNF39, RNFT2, ROBO2, ROBO4, ROPN1, ROPN1B, ROR1, RORB, RPGRIP1, RPS6KA6, RRAD, RTKN2, RTL8B, RTN1, RTN4RL1, RUFY3, RYR2, S100A1, S100A11, S100A13, S100A14, S100A16, S100A2, S100A4, S100A7, S100A7A, S100A8, S100A9, S100B, S100P, S1PR3, SAA1, SAA2, SACK1D, SAMD15, SAMSN1, SASH1, SAT1, SATB1, SATB2, SAXO2, SCARA3, SCARB1, SCARF1, SCARF2, SCGB1D2, SCGB2A2, SCGB3A1, SCIMP, SCIN, SCML4, SCN2B, SCN8A, SCN9A, SCNN1A, SCNN1D, SCRN1, SCUBE2, SCUBE3, SDC2, SDC3, SDC4, SDR16C5, SDS, SDSL, SELE, SELENBP1, SELENOP, SELL, SEMA3C, SEMA3D, SEMA3F, SEMA5A, SEMA6A, SEMA6B, SENP8, SERHL2, SERINC2, SERP2, SERPINA1, SERPINA3, SERPINA5, SERPINA6, SERPINA9, SERPINC1, SERPINE1, SERPINF1, SERPING1, SERPINH1, SERTAD1, SERTAD4, SEZ6L2, SFN, SFRP1, SFRP2, SFRP4, SFTPD, SGK1, SGMS2, SGO1, SH2D1A, SH2D1B, SH3BP4, SH3D19, SH3RF1, SHANK2, SHANK3, SHE, SHISA3, SHISA9, SHOX2, SHROOM1, SHROOM2, SHROOM3, SHROOM4, SHTN1, SIGLEC15, SIGLEC6, SIGLEC7, SIPA1L2, SIRPB2, SKA1, SLA, SLAMF7, SLC12A2, SLC13A2, SLC14A2, SLC15A1, SLC16A1, SLC16A2, SLC17A3, SLC22A14, SLC22A15, SLC22A4, SLC26A3, SLC26A4, SLC28A3, SLC2A3, SLC30A1, SLC34A2, SLC38A2, SLC38A3, SLC44A3, SLC44A4, SLC45A2, SLC4A10, SLC4A4, SLC4A8, SLC5A8, SLC66A1, SLC6A1, SLC6A13, SLC6A14, SLC7A2, SLC7A5, SLC7A9, SLC8A1, SLC9A2, SLFN13, SLPI, SLURP1, SMAD1, SMAD9, SMARCA1, SMIM22, SMO, SMOC2, SMPD3, SMPDL3A, SMTN, SNAI2, SNCG, SNORC, SOBP, SOCS1, SOCS6, SOD3, SORBS1, SORBS2, SORT1, SOSTDC1, SOX15, SOX17, SOX4, SOX5, SOX7, SOX9, SPARC, SPARCL1, SPDEF, SPEF1, SPI1, SPIB, SPINK5, SPINK8, SPINT1, SPMAP2, SPMAP2L, SPP1, SPRED1, SPRY1, SPRY2, SPRY4, SPTB, SPTBN2, SPTSSB, SQSTM1, SRCIN1, SRGAP3, SRMS, SRPK3, SRPX, SRPX2, SRSF7, SSC4D, ST14, ST3GAL6, STAB1, STAC2, STAC3, STARD10, STARD13, STARD6, STAT1, STC2, STEAP2, STEAP3, STEAP4, STIMATE-MUSTN1, STK32A, STK32B, STMN1, STON2, STUM, STX19, SULF1, SULF2, SULT1E1, SUN3, SUSD1, SUSD2, SWAP70, SYAP1, SYCE2, SYCE3, SYDE1, SYK, SYNPO, SYNPO2L, SYP, SYT16, SYT2, SYT8, SYTL3, SYTL4, TACC2, TACR2, TACSTD2, TAF7L, TAGAP, TAGLN, TAGLN3, TANC1, TAS2R5, TAT, TBC1D12, TBC1D3B, TBC1D9, TBX10, TBX18, TBX2, TBX3, TBX5, TBX6, TC2N, TCF4, TCHHL1, TCIM, TCL1A, TDRD12, TDRD15, TDRD9, TDRP, TEAD1, TEAD2, TEKT3, TEX22, TFAP2A, TFAP2B, TFAP2C, TFCP2L1, TFEC, TFF1, TFF2, TFF3, TFPI, TFPI2, TGFA, TGFB1I1, TGFB2, TGIF2-RAB5IF, TGM3, TGM5, THBD, THBS1, THBS4, THEM5, THNSL2, THRSP, THSD4, THY1, TIE1, TIGIT, TIMP3, TINAGL1, TIPARP, TJP1, TLCD3B, TLCD5, TLR10, TM4SF1, TM4SF18, TM4SF19, TMC5, TMEM121B, TMEM125, TMEM150C, TMEM151A, TMEM170B, TMEM171, TMEM176B, TMEM213, TMEM236, TMEM255A, TMEM255B, TMEM51, TMEM54, TMEM61, TMOD1, TMPRSS11E, TMPRSS9, TMX4, TNF, TNFAIP2, TNFRSF18, TNFRSF4, TNFRSF8, TNFRSF9, TNFSF10, TNFSF14, TNFSF4, TNFSF8, TNFSF9, TNIP3, TNMD, TNS3, TOB1, TOM1L1, TOX, TPD52L1, TPM1, TPM2, TPRN, TPSAB1, TPX2, TRABD2B, TRAF1, TREM2, TRIB1, TRIL, TRIM29, TRIM36, TRIM45, TRIM58, TRIO, TRMT9B, TROAP, TRPV3, TRPV4, TRPV6, TSACC, TSC22D1, TSC22D3, TSKU, TSPAN1, TSPAN12, TSPAN13, TSPAN15, TSPAN18, TSPAN6, TSPAN7, TSPAN8, TSPAN9, TSPYL2, TSPYL5, TTC28, TTC36, TTC39A, TTC6, TTC7B, TTLL7, TTN, TTYH1, TUBA1A, TUBA4A, TUBB2A, TUBB3, TUBB4A, TUBB4B, TUSC1, TUSC3, TXN, TXNIP, TYMS, TYROBP, UACA, UBB, UBD, UBE2C, UBE2S, UBQLNL, UCN, UCP2, UCP3, UGT2B11, UGT2B28, UGT2B7, ULBP2, UNC5B, USH1C, USP43, USP6, VAV2, VCAM1, VEGFA, VEPH1, VGLL1, VIPR2, VMO1, VPS9D1, VSIG10, VSTM2L, VSTM5, VTCN1, VWDE, VWF, WDFY3, WDR31, WFDC1, WLS, WNK2, WNT10B, WTIP, WWC2, WWTR1, XCL1, XCL2, XDH, XIRP1, XYLT1, YAP1, YBX3, YWHAH, ZBED2, ZC3H12C, ZC3HAV1, ZCCHC12, ZEB2, ZFAND2A, ZFP3, ZFP36, ZFP36L1, ZFP36L2, ZFTA, ZG16B, ZGLP1, ZIM2, ZMAT4, ZNF12, ZNF2, ZNF205, ZNF221, ZNF385A, ZNF385B, ZNF415, ZNF443, ZNF449, ZNF454, ZNF462, ZNF469, ZNF521, ZNF534, ZNF587, ZNF665, ZNF683, ZNF728, ZNF750, ZNF768, ZNF80, ZSCAN12, ZWINT

Column: 41467_2022_34581_MOESM11_ESM.xlsx-Figure_5f-gene
Genes (18): HLA-A, HLA-B, HLA-C, HLA-DMA, HLA-DMB, HLA-DOA, HLA-DOB, HLA-DPA1, HLA-DPB1, HLA-DQA1, HLA-DQA2, HLA-DQB1, HLA-DQB2, HLA-DRA, HLA-DRB1, HLA-DRB5, HLA-E, HLA-F
